Paper: PMC7940380
Source: Rummagene, which extracts columns of genes from supplementary tables. Genes are given as human symbols even where the study used another organism, and not in the table's order.

Column: fcvm-08-626878.nxml--Gene
Caption: performed in triplicate. The primer sequences of the circRNAs for qRT-PCR are listed in **Table 1**  The characteristics and primers of the ten circRNAsATXN10DCUN1D4PRDM2PICALMKLHDC10ATXN7SBDSFAM126AFTOMKLN1
Genes (10): ATXN10, ATXN7, DCUN1D4, FTO, HYCC1, KLHDC10, MKLN1, PICALM, PRDM2, SBDS

Column: Table_1.DOCX-0-Gene
Caption: or < −1.5, p < 0.05. Compared to Group C, 33 circRNAs were upregulated (**Supplementary Table 1**)  Click here for additional data file
Genes (33): ABCC4, ATXN10, ATXN7, BBS9, BIRC6, BNIP3L, CREBBP, DCBLD2, DCUN1D4, FTO, HYCC1, KLHDC10, MANBA, MED13L, MKLN1, PICALM, POLD1, PPP3CC, PRDM2, PSMA7, PTK2, RBM23, SBDS, SCMH1, SEC16A, SENP6, SFMBT2, TMCC1, TMOD3, UBQLN1, USPL1, VMP1, ZC3H12C

Column: Table_1.DOCX-1-Gene
Caption: or < −1.5, p < 0.05. Compared to Group C, 33 circRNAs were upregulated (**Supplementary Table 1**)  Click here for additional data file
Genes (33): ANKIB1, ANKRD17, ANO4, ATXN2, BACH1, CDK13, CEP192, CHD7, DNAH14, EHBP1, EIF3A, FGD6, FUNDC1, HMBOX1, KLHDC4, LYPLAL1, MET, NAV3, OMA1, PANK2, PICALM, RNF149, RPRD1B, SENP6, SLC4A7, SLTM, SMC3, STK39, SUCLG2, TRIO, TUSC3, ZEB1, ZNF124
